Paper: PMC10644770
Source: Rummagene, which extracts columns of genes from supplementary tables. Genes are given as human symbols even where the study used another organism, and not in the table's order.

Column: DataSheet_1.docx-1-Gene_Symbol
Caption: PNA (35). The information of all datasets included in this study is summarized in **Supplementary Table 1**  Click here for additional data file
Genes (162): ACSBG1, ACSBG2, ACSL1, ACSL3, ACSL4, ACSL5, ACSL6, ACTR2, ACTR3, ADORA2A, ADORA2B, AGPAT3, AMPH, AP2A1, AP2A2, AP2B1, AP2M1, AP2S1, APOA1, APOA2, APOA4, APOA5, APOB, APOC1, APOC2, APOC3, APOE, ARPC1A, ARPC2, ARPC3, ARPC4, ARPC5, ATG12, ATG16L1, ATG4A, ATG4B, ATG4C, ATG4D, ATG5, BECN1, BIN1, CD36, CDC42, CEL, CEPT1, CETP, CHMP2A, CHMP2B, CHMP3, CHMP4A, CHMP4B, CHMP4C, CHMP6, CHMP7, CHPT1, CLPS, CLTA, CLTB, CLTC, CLTCL1, DAB2, DGAT1, DGAT2, DNAJC6, DNM1, DNM2, DNM3, EPS15, FABP1, FABP2, FABP4, FASLG, FGR, GABARAP, GABARAPL1, GABARAPL2, HSPA8, IKBKB, JMJD7-PLA2G4B, LCAT, LDLR, LDLRAP1, LIPA, LIPC, LIPF, LIPG, LPA, LPCAT1, LPCAT2, LPCAT3, LPCAT4, LPL, LRP1, LRP2, MAPK10, MAPK8, MAPK9, MBOAT1, MBOAT2, MOGAT3, MTTP, OCRL, OLR1, PAFAH1B1, PAFAH1B2, PAFAH1B3, PEMT, PIK3C2A, PIK3C3, PIK3R4, PISD, PLA2G10, PLA2G12A, PLA2G12B, PLA2G1B, PLA2G2A, PLA2G2C, PLA2G2D, PLA2G2E, PLA2G2F, PLA2G3, PLA2G4A, PLA2G4B, PLA2G4C, PLA2G4D, PLA2G4E, PLA2G4F, PLA2G5, PLA2G6, PLAAT3, PLB1, PLD1, PLD2, PLD3, PLD4, PLTP, PNLIP, PNLIPRP1, PNLIPRP2, PPARA, PTDSS1, PTDSS2, RAB5A, RAB5B, RAB5C, RAC1, SCARB1, SELENOI, SGMS1, SGMS2, SH3GL1, SH3GL2, SH3GL3, SYNJ1, SYNJ2, TAFAZZIN, TLR4, TMEM86B, TNF, UCP1, WASL, WIPI2
